Source: Rummagene, which extracts columns of genes from supplementary tables. Genes are given as human symbols even where the study used another organism, and not in the table's order.

Genes (5): PDIA6, ATF4, SRPRB, RPS18, GOSR2
Column: fimmu-14-1202324.pdf-2-Gene

Paper: PMC10348016
